Paper: PMC12721125 (part 163 of 164)
Source: Rummagene, which extracts columns of genes from supplementary tables. Genes are given as human symbols even where the study used another organism, and not in the table's order.

Column: peerj-13-20467-s007.xlsx-c2_cp_kegg_v2023_1_Hs_symbols-Unnamed_79
Genes (52): SOS1, PRKACG, CASP7, RAC2, CACNA1C, OR2T4, CASP3, MAP2K1, IRF9, RPS28, FASLG, PIK3R1, PPP1CA, PLPP3, PIK3CD, PHKG2, MYH6, CD1D, SDC4, E2F3, CDK6, PDGFA, GLA, RASGRP2, ITGA6, DCTN1, MAPK3, ZFYVE9, TRAF1, HLA-DMB, INHBE, GNG2, HNRNPC, ITGA10, EPHA8, ACSL4, ACAP2, ARHGEF12, IFNB1, PRKAG1, UQCRB, RHOA, POLR3D, ROCK2, POLD1, SMAD4, UBE2D1, CRKL, S1PR5, CCND3, NECTIN2, HLA-DPB1

Column: peerj-13-20467-s007.xlsx-c2_cp_kegg_v2023_1_Hs_symbols-Unnamed_80
Genes (51): MC3R, TGFBR1, PRKCI, GNAS, POLR2B, MYLK2, CDH1, IFNA21, EPHB3, DES, PTEN, IFNA17, ATP1B4, ANAPC2, MAPK11, GGA3, DDX5, PIK3R2, NT5C3A, TGFB3, MPDZ, PIK3CD, UQCRB, BAX, PRKAR2A, BMP5, VPS25, ATP6V0D1, CD1E, H4C8, CDC25A, GDA, PLA2G2A, HLA-DQA1, PLCB2, HRAS, PLEKHO2, PLCB1, TCF7, E2F2, RPS24, OR52B6, UBA3, MAPK1, IFNAR1, LIMK2, PDGFB, CPEB1, ADCY2, COL5A3, MAP2K7

Column: peerj-13-20467-s007.xlsx-c2_cp_kegg_v2023_1_Hs_symbols-Unnamed_81
Genes (48): CACNA1F, HSP90B1, CXCL10, THBS3, RPS9, TFDP2, CD1A, GAB1, UBE2E1, OR3A1, IFNA6, POLD2, MAPK3, SLC25A5, PIK3CA, PRKCI, ITGA8, MC2R, DPYS, MYH7, PDIA3, BMP6, MAP2K7, DHX8, DNAL1, ATP6V0A2, PLCB1, PIK3CG, MAPK1, PLCB3, HLA-DRA, PDGFRA, MAPK13, CXCL6, IFNAR2, PRKAR1B, GYS1, LIMK1, EPHB2, COX6A2, PIAS2, HLA-DMA, MAD2L2, RAP1A, HRAS, MAP2K2, RAB22A, ITGA2

Column: peerj-13-20467-s007.xlsx-c2_cp_kegg_v2023_1_Hs_symbols-Unnamed_82
Genes (48): ACTN4, PLCG1, PIK3R3, COL6A6, MPL, TICAM2, IL4, OR2AT4, ITGA1, PLA2G4A, COX6A1, PIK3CB, TCF7L2, CACNA1S, MET, EXOG, RSL24D1, MAP2K6, GABRR2, CCNE1, ANAPC2, EHD1, CCNB1, ZFYVE16, NECTIN1, POLR2A, ADCY1, EFNA4, IKBKG, CLDN15, DPYD, PRKDC, HSPA6, PFN3, MAP2K5, IFNA7, UBE2E2, GYS2, HLA-DQA2, FUCA1, CALML3, IFNA21, PRKACA, POLE, CSNK1A1L, PLCB4, MYH6, SYK

Column: peerj-13-20467-s007.xlsx-c2_cp_kegg_v2023_1_Hs_symbols-Unnamed_83
Genes (47): UQCRH, H4C13, TYMP, UBE2D2, THBS2, RAP1B, ACE, NPC2, FGF23, COXFA4L2, RPS23, PLCG2, HLA-DQB1, IL4R, CCR9, GRIA3, OR3A2, PIK3R1, CACNA1S, EFNA3, CD99, PRKACB, SLC25A4, IFNA8, TGFB3, PRKCG, IFNA6, THBS3, MAD2L1, MAP2K3, TNF, IL1B, INPP5D, PRKCB, TEC, RPS6KA2, HRAS, ADCY4, CCNE2, HLA-DOA, PLA2G4D, DHX38, PDE6B, PLD1, CCL27, CACNG5, PIK3CG

Column: peerj-13-20467-s007.xlsx-c2_cp_kegg_v2023_1_Hs_symbols-Unnamed_84
Genes (48): LIMK2, RPS8, INHBB, MAPK9, INHBE, CACNG4, RAPGEF1, RYR3, GSK3B, RAC2, OR4F15, IL5, PDE7A, ACTN1, ANAPC4, TYROBP, IL6, IRAK1, GNAQ, CLDN22, SHC2, H2BC11, TNC, ADCY4, RALB, HLA-DOB, MECOM, UMPS, PIK3CD, UQCRFS1, PIK3R1, PLCB3, AIFM1, CDC20, POLR2D, ATP6V0D1, SDC1, PSME1, LEPR, CCR2, CKS1B, PIK3R3, PPP1CC, WNT1, ISY1, GNAL, PLD2, TRPV1

Column: peerj-13-20467-s007.xlsx-c2_cp_kegg_v2023_1_Hs_symbols-Unnamed_85
Genes (48): CAV2, INHBC, UBE2D3, SMAD2, PRPS1, THBS1, PLA2G5, ITCH, MAPK1, CLDN10, ATP2B2, RALA, CBLB, THBS2, EP300, RPS6KA3, POLR2C, RPS21, ENTPD4, PIK3R2, XAB2, NTRK1, ARHGAP35, CCL25, PIK3CA, CCNB3, EFNB1, PRKACA, IL5RA, GRIA2, IFNA7, OR4F6, FADD, ACTN1, PRKCH, IFNA10, PSME2, PPP1CA, LIMK1, PRKCA, UQCRC2, KLK3, CD40, GRB2, UCK2, PRKACG, HK3, HBEGF

Column: peerj-13-20467-s007.xlsx-c2_cp_kegg_v2023_1_Hs_symbols-Unnamed_86
Genes (46): GNAS, CAV1, DNAL4, H4C5, ITCH, CDC42, MAPK3, RPS6KA1, SDHD, PPP1CB, GRIA1, EFNA5, PLCB4, OR1C1, FGF18, PIK3R3, UQCRC1, MAPK10, IFNLR1, SNRPG, PIK3R2, GRB2, HSP90AB1, POLR1E, DCN, PIK3R1, IFNA13, MAPK13, ICAM2, SGSH, ACTG1, CBL, IL6, PLPP1, PXN, GSK3B, IFNA8, YWHAQ, PRKACB, RPS7, FOXO1, MYL11, PIK3CG, ATP2B3, POLR3GL, ATF4

Column: peerj-13-20467-s007.xlsx-c2_cp_kegg_v2023_1_Hs_symbols-Unnamed_87
Genes (45): PRKCD, EFNB3, ICAM3, AP1M2, H4C7, PIK3R1, TK1, SH3GLB2, MAP2K1, HLA-DRB1, TBK1, PIK3R2, CAV3, IFNA10, SNRPE, THBS1, WIF1, PIK3CG, MAPK7, INHBA, SLC25A31, PAICS, NDUFB3, OR4C15, B2M, MAP2K2, CHEK2, UBE2Q1, PRKACG, ITK, WNT7A, GNAI3, MTNR1A, IFNA14, MAPK3, CSF3R, SDHB, PIK3CB, ATP2B4, RPL10L, MYL12B, GUCY1B1, CXCR3, YWHAQ, RAC1

Column: peerj-13-20467-s007.xlsx-c2_cp_kegg_v2023_1_Hs_symbols-Unnamed_88
Genes (43): COL5A3, CDC23, HLA-DRA, ITK, NT5C1A, NDUFB1, SDHC, LEPR, TUBB6, PLCG1, H2BW1, SNRPF, CLDN8, PRICKLE2, CCNE1, CD68, PIK3R2, NT5E, CSK, KITLG, PTPRF, GRB2, CHP1, LAT, PIP4K2A, OR1A2, MAPK3, CASP9, RPS6KA4, GNAS, ANAPC10, PLPP2, PIK3CA, PARD6A, FGFR2, IFNA13, WNT7B, BIRC2, HLA-DRB1, F11R, SOS1, RAC3, RPL7

Column: peerj-13-20467-s007.xlsx-c2_cp_kegg_v2023_1_Hs_symbols-Unnamed_89
Genes (41): OR4N4, CTNNA2, TK2, PIK3R1, PLCB2, IFNA16, MAP2K7, PORCN, MAP2K1, DES, TNFRSF19, MAPK7, PLA2G1B, MTNR1B, APC, RPL6, TLN1, CD63, PLCG2, CCL4L2, WNT8A, NDUFB2, EFNB2, CLDN2, SNRPD2, GRB2, TUBB, PIK3CD, ITPR1, CHMP6, POLR2B, H2BC21, COX7B, HLA-DRA, ACTB, CXCL9, PRKCE, GUCY1A1, IFNG, EP300, RCHY1

Column: peerj-13-20467-s007.xlsx-c2_cp_kegg_v2023_1_Hs_symbols-Unnamed_90
Genes (39): ROCK2, MYH7, ITPR2, FOXO3, VTA1, MAPK1, UPP1, PIK3CB, COX8A, GRIN2A, VAV3, RASSF5, IFNA14, KIDINS220, WNT8B, CXCR4, CLDN19, MAPK3, ARHGEF12, POLR3A, IL2, SNRPD3, NDUFA10, RHOA, MAP3K2, CLDN6, BAD, OR56B1, PRKAG3, PLCZ1, SUFU, PIK3R2, ARPC1A, GSK3B, GLB1, LEP, RASA2, ACTG2, UBE2W

Column: peerj-13-20467-s007.xlsx-c2_cp_kegg_v2023_1_Hs_symbols-Unnamed_91
Genes (38): CD40LG, MAPK8IP2, GRIN2B, MOS, OR2A1, WWP1, HRAS, AGTR1, FRAT2, COL6A2, RPTOR, SART1, CTNNB1, PDE6H, NCF1, CDKN2A, GRM5, PRKCQ, PIK3CD, ENTPD6, RAC1, MYH6, PRKG1, NDUFAB1, PRKACA, TUBA3E, MC4R, ABLIM2, KIR2DL5A, RNF41, PIAS4, WNT2, COX7A1, CTSF, IL1R2, AURKA, LEP, CLDN5

Column: peerj-13-20467-s007.xlsx-c2_cp_kegg_v2023_1_Hs_symbols-Unnamed_92
Genes (36): LAMC3, COX7A2, PIK3CG, RAC1, IFNA16, COL6A3, RASGRF1, CLDN11, MT-ND6, RO60, SOS1, PPIL2, ATP6V0E2, KIT, MANBA, BCAR1, OR5I1, PRKCG, PPP1R3C, CDKN1C, GABRD, POLR2A, WNT3, MAPK8, PIK3R3, SRGAP1, ATP2B1, ENTPD5, SYF2, CLDN15, PLA2G1B, DNAJC6, CASP8, CLDN1, PPP2CB, TLR3

Column: peerj-13-20467-s007.xlsx-c2_cp_kegg_v2023_1_Hs_symbols-Unnamed_93
Genes (36): EFNA2, MAN2B1, MT-ND6, CDKN1B, WNT5A, COX6C, SMC3, COL5A2, MAP2K5, ICAM1, TLR4, CALM3, ELOC, PDE6G, COX7C, SOS1, ARF6, MAPK1, ITPR1, NDUFA9, OR2A12, TMSB4Y, PRKCZ, CDK4, IL26, ASAP1, MAPK9, MC5R, CD70, CLDN7, RAPGEF1, TRIM21, CBLC, CRNKL1, PRKACB, ENTPD3

Column: peerj-13-20467-s007.xlsx-c2_cp_kegg_v2023_1_Hs_symbols-Unnamed_94
Genes (37): RPS6KA1, CTNNB1, MAPK10, MAPK1, ATP5F1B, COL6A1, PPP1R3A, MYL12B, U2SURP, TAB1, RASA1, PPP2CA, WNT16, CHMP1B, GABRE, PLCB1, MT-ND5, LYN, TNFRSF11B, UBE3C, H3C4, IL19, GNB5, PTK2B, EGFR, POLR2D, ADORA2A, CLDN22, ENTPD1, RASGRF2, PSAP, PPP3CB, GIT1, CDKN1A, NDUFA9, OR7D4, NEO1

Column: peerj-13-20467-s007.xlsx-c2_cp_kegg_v2023_1_Hs_symbols-Unnamed_95
Genes (37): CLDN4, EFNA1, KIR2DL1, NT5C1B, OR9A4, GRIN1, LAMA1, PRKACG, WNT3A, NDUFA7, DCK, DLG1, MT-ND5, FGFR4, VAV3, RAMP3, ITPR2, YWHAQ, UBE2J1, H3C1, RPS6KB1, HNRNPA1, WNT6, PPP2R1A, PLCB3, LEPR, CTNS, IL10, HLA-C, GABRG1, TLR1, TRPC1, ACTG1, PSD2, CDKN2D, PLCG1, MSN

Column: peerj-13-20467-s007.xlsx-c2_cp_kegg_v2023_1_Hs_symbols-Unnamed_96
Genes (36): SLC25A31, ITGA9, GABRG2, NT5C, FZD10, RAB13, DPYSL5, MMP14, NDUFA8, POLR2C, H2BC18, ARPC1A, NDUFA7, USP8, IL10RA, PLCB4, AR, LIPA, PPP3CA, DVL3, PRPF3, MAP2K6, HRAS, OR5C1, PAK1, CLDN3, HLA-B, CXCR6, ANAPC11, PLCG2, RPS6KB2, PIK3R1, CCNA1, RAMP1, GRIN2A, FOS

Column: peerj-13-20467-s007.xlsx-c2_cp_kegg_v2023_1_Hs_symbols-Unnamed_97
Genes (37): PSD4, AQR, PIK3CA, SRC, PLCB2, MAPK8, OR4K14, ESAM, DNAI2, GRIN2B, CREB3L2, GNAI3, GABRG3, PRKCZ, RAC2, HRAS, PIK3R2, AP1S2, ELOB, ACTB, ADCY8, RELT, SEMA3A, PPP2R1B, H3C8, NME7, TLR2, PLD1, UQCR11, KIR2DS4, NDUFA8, ACTA2, MAPK8IP3, BAIAP2, CHAD, SOS1, CDKN2B

Column: peerj-13-20467-s007.xlsx-c2_cp_kegg_v2023_1_Hs_symbols-Unnamed_98
Genes (36): ADCY9, PIK3CB, AP1M1, SAE1, CTNNA2, IFT57, HLA-DMB, MAP3K6, IL10RB, RAMP2, PAK4, BCR, ANAPC13, OR1L6, DVL2, ROCK2, GABRP, CD48, LEP, GRM5, IRF5, UNC5C, PRPF4, TSC1, UQCR11, COX6B1, AK3, HTRA2, CDKN2C, FSHB, H3C11, WWP1, PRDM4, IQGAP2, FZD5, CRK

Column: peerj-13-20467-s007.xlsx-c2_cp_kegg_v2023_1_Hs_symbols-Unnamed_99
Genes (35): TCF7L1, KIR2DS3, HLA-C, ADCY6, HLA-DMA, PIK3CD, CREB3L4, CACNA1D, ADCY8, MAPKAPK2, NCKAP1, CASP3, CXCL12, UBA2, EPOR, NDUFA6, PAX8, NRP1, GABRR1, IL19, LHB, RAP1A, PARD6G, ITGA4, LAPTM4B, H3C6, OR4L1, RAC3, LSM3, FZR1, GRB2, POLR1H, ITPR1, PIK3CG, MOS

Column: peerj-13-20467-s007.xlsx-c2_cp_kegg_v2023_1_Hs_symbols-Unnamed_100
Genes (34): PPP1CC, MAP3K12, HLA-A, GSK3B, H3C3, SF3B4, OR2M3, ITGA3, IFNGR2, PPID, BID, NDUFV3, IL6, ADORA2B, NAPSA, TJAP1, FZD3, PKMYT1, MAPK3, LTA, CXCR4, CASP9, MITF, SMC3, CCR10, RHOBTB2, PIK3R3, VAV3, AK7, PLA2G2C, IL11, GABRB3, BCL10, RYR1

Column: peerj-13-20467-s007.xlsx-c2_cp_kegg_v2023_1_Hs_symbols-Unnamed_101
Genes (35): LAT, CDK2, H4C1, IL17A, ITGA2B, HEXB, RAC1, GNB1, F11R, CUL5, PIK3R1, MT-ND4, SPTAN1, SDHD, IL3RA, ATP6V1E2, RAP1B, HLA-B, ANAPC13, FGFR3, IL4, PPP1CA, PLCB1, ATP5F1C, ITPR2, ABI2, PSEN1, MAX, FZD2, ADORA1, OR2T12, ATF4, PPIH, ADCY7, DKK1

Column: peerj-13-20467-s007.xlsx-c2_cp_kegg_v2023_1_Hs_symbols-Unnamed_102
Genes (34): ARAF, ITGA7, CXXC4, PPP1CB, CALML6, CASP8, IL18, PDCD1, MAPK1, ADCY5, PRKCI, ADCY9, PPP2R2A, GRIN2C, IL10, IL3, F2, SDHB, FYN, KEAP1, AP3S1, MT-ND4L, CLDN14, OR14C36, CDC26, GABRB2, PCNA, IRF7, NTF4, MT-ND4, KIR2DL4, FGFR1, CRKL, SLU7

Column: peerj-13-20467-s007.xlsx-c2_cp_kegg_v2023_1_Hs_symbols-Unnamed_103
Genes (33): ADORA2A, CYP4A22, TNFRSF9, PPP3CB, OR11H6, ULBP1, CTNNB1, PLCD1, TTK, PIK3CA, ITGA5, PIK3R2, CLDN19, SDHC, MT-ND4L, GMPS, SYVN1, SEMA5B, RARB, IL5, IRAK2, H3C2, MT-ND2, SUMF1, F2R, CXCR2, RASA1, XCR1, MAPK3, GRIN2D, BUD31, EP300, DVL1

Column: peerj-13-20467-s007.xlsx-c2_cp_kegg_v2023_1_Hs_symbols-Unnamed_104
Genes (31): PRKCB, MCOLN1, FOSL1, OR2T34, ARHGEF6, FGF14, PPP3CA, FGF9, PKMYT1, FOS, SH3GL3, PTPRF, PRKN, NTF3, HRAS, KIR2DS1, OSM, GABRB1, SSB, ADCY10, NPR2, TFAM, PKLR, MT-ND2, COL5A1, PPP2R2B, COX6B2, PTK2B, IL2RG, CLDN9, PHF5A

Column: peerj-13-20467-s007.xlsx-c2_cp_kegg_v2023_1_Hs_symbols-Unnamed_105
Genes (32): SEMA3B, ITGA9, OR2T10, POLR3K, MT-ND3, AVPR1A, ADCY7, COX6B2, PIK3CG, H3C10, IRAK1, RARA, CACNA1C, COL4A6, SKP2, GDF5, CLDN15, CDK2, IL2RB, HAP1, MSN, CDC42, RPS6KA2, FPR3, CXCR1, PPP2R5A, AP1S1, RRAS, INSR, CUL1, SRSF10, ULBP2

Column: peerj-13-20467-s007.xlsx-c2_cp_kegg_v2023_1_Hs_symbols-Unnamed_106
Genes (32): TSG101, COX4I2, NOS1, SRSF6, AVPR1B, RAP1A, FGF8, PRKCA, GSK3B, CCNE2, CD226, COX7B, CBLB, PPA1, HEXA, CDC26, IL15RA, H3C15, VAV3, WNT10A, PIAS2, FPR2, PIK3CB, PLCB2, SOS1, OR2T8, POLR1B, ITGAL, KIR2DL2, CLDN11, RPS6KA3, PDGFRB

Column: peerj-13-20467-s007.xlsx-c2_cp_kegg_v2023_1_Hs_symbols-Unnamed_107
Genes (32): KIR2DL3, FPR1, OR2T3, PIK3R1, FGF7, IL15, CUL7, WNT4, SNRPA, CD99, CCNB2, PPP2CB, FGF17, PNP, H3C12, RPS6, NPC1, ITGAM, PLCB3, SEMA3E, MT-ND1, SOS2, COL2A1, HLA-A, ROCK2, OSM, CACNA1F, COX7A1, MT-ND3, E2F5, PIK3CD, PIK3R3

Column: peerj-13-20467-s007.xlsx-c2_cp_kegg_v2023_1_Hs_symbols-Unnamed_108
Genes (32): COL3A1, RRM2B, FGF16, PPP2CA, CDK4, CLDN22, PIK3R2, NPR1, CACNA1S, COX7A2, NCF1, RAP1B, CXCL13, CBL, TNFRSF10A, COX4I2, SLC17A5, DPYSL2, ADCY8, ITGAD, SNCA, CUL1, RBM8A, SMAD3, H2BW2, OR2W3, ERBB4, PPP1R3D, FGF6, PLCB4, ADORA2B, PPP2R5E

Column: peerj-13-20467-s007.xlsx-c2_cp_kegg_v2023_1_Hs_symbols-Unnamed_109
Genes (32): FGF10, CNTNAP2, CXCL10, SCARB2, CTNNA3, HSPA1L, MAD2L2, PDE1A, COL4A1, IRAK3, CHP1, ITGAE, LTB, LIMK2, TNNC2, OR6V1, COX6C, MAPK1, FBXW7, MT-ND1, PPP2R1A, IL15RA, ADRA1D, COX7B2, NDUFB10, TCF7, SRSF7, H2AB1, WEE1, FGF5, HTR4, IFNG

Column: peerj-13-20467-s007.xlsx-c2_cp_kegg_v2023_1_Hs_symbols-Unnamed_110
Genes (30): NDUFS8, HTR5A, HYAL1, POLR2J2, SMAD4, RYR2, HSPA1B, E2F4, IFNGR1, MPZ, SNRPA1, TP53, GRB2, IFNGR2, PPP2R5D, ATP5MG, OR6Q1, CLDN7, PLCB1, TNFRSF25, MTOR, CUL2, PAK4, HRAS, NOX3, H3-5, ADRA1B, LIMK1, CASP3, PARVB

Column: peerj-13-20467-s007.xlsx-c2_cp_kegg_v2023_1_Hs_symbols-Unnamed_111
Genes (31): HNRNPM, RAC1, PIK3CA, COL4A2, ABLIM1, ADRA1A, HTR6, FGF3, FGF11, OR9I1, MYL12B, RYR3, IL15, PPP2R5C, TNFRSF1A, E2F3, TNFRSF10D, MAPK8, CLN5, H2AC20, ATP5F1B, ADCY9, CUL3, HPRT1, RAPGEF4, ITGA4, LTBR, ATP6V0E1, NDUFC1, MPZL1, ERBB3

Column: peerj-13-20467-s007.xlsx-c2_cp_kegg_v2023_1_Hs_symbols-Unnamed_112
Genes (31): H2BC8, KCNMB4, NDUFC2, CYBA, ITGA3, GRM1, PPP2R5B, CTSA, ADCY6, PCK2, UBE3B, NDUFA11, OR13C2, IL22RA1, SYK, TP53, GART, PTPRC, FGF4, TCF7L2, PIK3CB, ROCK2, FGF12, HTR7, HSPA2, IFNG, SNRPB, PPP2R1B, BRAF, UQCRB, GRIN1

Column: peerj-13-20467-s007.xlsx-c2_cp_kegg_v2023_1_Hs_symbols-Unnamed_113
Genes (31): PLA2G2C, KITLG, FGF13, HTR2A, COL4A4, CHP1, CHUK, IFNGR1, H2AB2, MRAS, TPP1, IFNB1, CUL4A, NDUFB10, OR1G1, PCK1, PAPSS1, PIK3CD, PIK3CG, SEMA7A, NDUFS1, CD40LG, SMAD2, TRA2B, ITGA2B, PPID, NECTIN3, E2F2, COX6A2, RAB11FIP4, SOD1

Column: peerj-13-20467-s007.xlsx-c2_cp_kegg_v2023_1_Hs_symbols-Unnamed_114
Genes (31): RAF1, OR3A3, IFNB1, CUL4B, GALR3, ITGA8, ORC1, NDUFS8, APC2, WNT1, MICB, CLDN4, CD40, CALML6, ARHGEF1, NDUFV2, PAPSS2, PLA2G1B, VAV1, PHKG1, SH3GL1, GRIN2B, GAB1, CLTA, MAPK3, H2AJ, GSK3B, VAV3, FGF1, SNRPB2, EPHA1

Column: peerj-13-20467-s007.xlsx-c2_cp_kegg_v2023_1_Hs_symbols-Unnamed_115
Genes (29): HTR1F, PRKCB, EXOC4, MYLK3, CBLB, ITGA7, CYBB, COX6B1, NT5M, SNRPD3, NCAM2, COX6A1, ANAPC2, MAPK8, PUF60, NDUFB6, FASLG, CLTB, ORC2, PHKG2, NTN4, PDPK1, ARAF, IFNAR1, OR1Q1, RPS6KA1, EPS15, PTCH2, NDUFC1

Column: peerj-13-20467-s007.xlsx-c2_cp_kegg_v2023_1_Hs_symbols-Unnamed_116
Genes (29): CLN3, NCAM1, FGF2, PIK3R1, MAPKAPK3, GHR, CBL, TNFRSF10B, ADCY4, SHC2, ITGA5, SRSF5, NDUFC2, CCNE2, ITGB3, UQCRH, CLDN3, EPHA5, PRKCG, CALML6, HTR2C, EP300, DNM1L, SOD2, ADCY7, IFNAR2, OR13A1, FANCL, NDUFS4

Column: peerj-13-20467-s007.xlsx-c2_cp_kegg_v2023_1_Hs_symbols-Unnamed_117
Genes (29): CLTC, CDK6, ATP5F1C, GUCY2D, IFNAR1, ANAPC4, HSPA1A, CD58, IL21, PDE1A, PIK3R2, FGF21, OPRL1, ATF4, MYH14, IL18RAP, IMPDH1, RAB3B, WNT7A, EIF4E1B, ITGB4, IKBKG, SNRNP70, IFNG, NDUFS1, CXCL1, UQCRFS1, NDUFB7, EPHA7

Column: peerj-13-20467-s007.xlsx-c2_cp_kegg_v2023_1_Hs_symbols-Unnamed_118
Genes (27): BAD, IL20RB, TNFRSF10C, CXCL9, VASP, PCBP1, IMPDH2, ACP2, GIPR, SHC1, ERBB4, IRS1, OR5H6, ORC4, NDUFV2, GSK3B, NEGR1, NDUFV1, TFRC, EPHA3, ACTB, SMURF2, H2BC13, HRAS, PDGFRB, UQCRC2, FBP2

Column: peerj-13-20467-s007.xlsx-c2_cp_kegg_v2023_1_Hs_symbols-Unnamed_119
Genes (28): CLDN11, WNT7B, CACNA1A, LIPE, CDC23, H2BC10, PIP4K2B, CACNG2, BAX, SH3GL2, GAA, POLR3H, NDUFB8, PPIL1, IL17RA, CCNB2, ITGB5, ZNF274, OR6F1, UQCRC1, IFNAR2, HTR2B, IL2RA, TJP1, MAPK9, NDUFB6, PLCB3, EPHA2

Column: peerj-13-20467-s007.xlsx-c2_cp_kegg_v2023_1_Hs_symbols-Unnamed_120
Genes (28): GH1, MKNK2, GRIN1, SF3B6, EPHA4, NTRK2, NDUFS6, SHC4, PSEN1, H2BC9, PLCB4, POLR2J3, MAPK10, SMAP1, SRC, CBLB, IL22RA1, FGF23, ACP5, CDK7, WASF2, MAPK1, NDUFS4, OR2M5, MICA, COX7B2, OPRM1, SDC3

Column: peerj-13-20467-s007.xlsx-c2_cp_kegg_v2023_1_Hs_symbols-Unnamed_121
Genes (28): EIF4E2, SEMA4G, NDUFB9, NDUFB3, RAB11FIP2, WNT8A, PIK3R3, WNT3A, NAGA, ITGB6, NDUFB7, PIK3CG, LIF, BRAF, GALR2, IL20RA, CLDN7, CBL, CACNG3, ADCY5, GRIN2A, CASP3, OR8D2, POLR1A, MAD2L2, SRSF4, PTEN, H2BC17

Column: peerj-13-20467-s007.xlsx-c2_cp_kegg_v2023_1_Hs_symbols-Unnamed_122
Genes (28): NDUFV1, NDUFB1, MYH7B, H2BC4, WNT8B, MKNK2, FGFR2, CXCR5, CLDN4, REST, IRS4, SRSF3, GH2, ARAF, OPRD1, NEDD4, POLR3B, SLC9A1, MAP2K2, ORC5, IL2, OR4C16, DOCK1, ERBB2, PPP3CB, NDUFS5, NAGLU, NCR3

Column: peerj-13-20467-s007.xlsx-c2_cp_kegg_v2023_1_Hs_symbols-Unnamed_123
Genes (27): OPRK1, CCL27, HDAC1, DIAPH3, NDUFB8, NTRK1, ITGB7, OR4C11, UQCRB, IL6R, ERBB3, TRIP10, LIFR, WNT2, GUCY1B1, MECOM, SNRPD1, FES, HCLS1, FGF18, CD244, KDR, TRIM32, NDUFS2, PTPRM, NDUFB2, H2BC14

Column: peerj-13-20467-s007.xlsx-c2_cp_kegg_v2023_1_Hs_symbols-Unnamed_124
Genes (27): PPP1R3B, GUCA1C, NDUFS6, PPP3CA, POLR2J3, STK4, H2BC15, WAS, THOC2, KIT, PKLR, GABRA5, HDAC2, ITPR1, ITGAV, CDK4, PIK3R1, NOS2, IL18R1, NDUFB4, CHRNA7, PPP3CB, VAV1, CLDN3, PIK3R3, WNT3, FZR1

Column: peerj-13-20467-s007.xlsx-c2_cp_kegg_v2023_1_Hs_symbols-Unnamed_125
Genes (27): PIK3R2, ITGB1, CCNH, PPP3CA, WASF1, WNT5A, GABRA6, BAX, NDUFA10, CDK5, TRIP12, STK3, COX6A2, SNRPC, CRLF2, PIK3R3, NDUFS3, TNFSF4, ITGA6, FGFR4, NOS3, H2BC6, OR1E1, PREX1, GUCY2C, AMOTL1, NDUFB9

Column: peerj-13-20467-s007.xlsx-c2_cp_kegg_v2023_1_Hs_symbols-Unnamed_126
Genes (27): PPIE, CNTN2, CLDN14, H2BC7, RHOA, CCNB3, NDUFS5, SOCS4, CACNA1D, RGS3, CALML6, ENTPD4, GIT2, PIK3CA, NDUFB5, OR1E2, UBE2F, CREB5, IFNK, WNT6, AKT3, MAP2K1, ITGB3, AVPR2, MAPK8IP1, TNFRSF4, ITPR2

Column: peerj-13-20467-s007.xlsx-c2_cp_kegg_v2023_1_Hs_symbols-Unnamed_127
Genes (25): PIK3CB, CX3CR1, PKM, FGFR2, NTRK3, PARK7, FYN, COX6A1, NDUFS2, MOS, SPRY2, CLDN9, ANAPC13, GABRA3, NDUFAB1, OR1D4, CTNNB1, CD40LG, PIK3CA, VAV2, DNM1, PIKFYVE, SRSF2, GRIN2C, CXCR4

Column: peerj-13-20467-s007.xlsx-c2_cp_kegg_v2023_1_Hs_symbols-Unnamed_128
Genes (25): PSEN2, GUCY1A1, PPP2R2C, CD40, GABRA4, FGFR3, CACNA1E, PPP2CB, OR1D5, SPP1, UQCRH, EPHA6, PIK3CB, CYC1, FBXO2, CXCR2, RAP1A, IL6ST, ITGB4, CNTNAP1, SRSF1, FAS, CCL3L3, NDUFB4, FZD3

Column: peerj-13-20467-s007.xlsx-c2_cp_kegg_v2023_1_Hs_symbols-Unnamed_129
Genes (23): GRIN2D, AVPR1A, PIK3CD, KIT, COL1A1, LDLRAP1, GUK1, ITGB5, PPP2CA, GNG8, HERC4, GPR37, GSK3B, NDUFS3, OR1A1, NTN3, SNRPB, MAPT, UQCRFS1, CD40, PDGFRB, CTNNA3, SPRY1

Column: peerj-13-20467-s007.xlsx-c2_cp_kegg_v2023_1_Hs_symbols-Unnamed_130
Genes (23): DOCK1, EDA, CHRM5, GLG1, SHC2, CHP1, IL7, GUCY2F, UQCRC2, RB1, NDUFB5, GABRA1, RAP1B, CXCR1, COL1A2, RET, WWP2, PPP2R1A, H2AC13, EPB41L2, PSEN1, OR5F1, SLC6A3

Column: peerj-13-20467-s007.xlsx-c2_cp_kegg_v2023_1_Hs_symbols-Unnamed_131
Genes (23): OR5AP2, CDH15, TLN2, FASLG, CYC1, H3C13, ITGB6, UQCRC1, TBL1X, CASP3, CCL28, PPP3CB, AVPR1B, ADK, UBE2C, NDUFA9, LRRK2, EPB41L1, STAM2, G6PC1, CCR5, CACNA1B, CXCL14

Column: peerj-13-20467-s007.xlsx-c2_cp_kegg_v2023_1_Hs_symbols-Unnamed_132
Genes (22): NOS2, IL1A, PRKCD, SIN3A, FGFR3, SREBF1, CDC26, EPB41, GHR, PIP5K1A, PPP2R1B, PDGFC, COX11, H2AC18, NDUFA7, OR10H4, GABRA2, PRKCZ, FYN, PPP3CA, ITPA, CLDN14

Column: peerj-13-20467-s007.xlsx-c2_cp_kegg_v2023_1_Hs_symbols-Unnamed_133
Genes (22): PIK3CG, NLGN4X, ROCK2, HERC3, IFNL3, COX15, HRH2, POLR1C, EDAR, PSD3, H2AC17, ITGB7, NDUFB3, NDUFA8, CACNA1C, PIAS2, PARD3, OR8D1, HCK, CACNA1H, IRS1, VCL

Column: peerj-13-20467-s007.xlsx-c2_cp_kegg_v2023_1_Hs_symbols-Unnamed_134
Genes (20): FGFR1, ASAP3, UQCR11, SHC3, NKD1, SNRPD1, OR4C46, PIP5K1B, URAD, IL24, NDUFB1, PTGDR, IFNL1, BIRC6, VAV3, PIK3CG, CACNA1G, CLDN9, NOS1, CXCL8

Column: peerj-13-20467-s007.xlsx-c2_cp_kegg_v2023_1_Hs_symbols-Unnamed_135
Genes (19): MYLK2, GABBR1, ERCC8, CNTF, PIK3R1, NDUFA6, FZD10, VEGFA, OR4C6, IRS4, HSPA6, ITGAV, DLG4, H2AC4, RAC2, POLE4, FGF14, CACNA1I, SOCS4

Column: peerj-13-20467-s007.xlsx-c2_cp_kegg_v2023_1_Hs_symbols-Unnamed_136
Genes (19): FZD5, PIK3CA, CLCA2, PIK3R1, ATF4, ITGB1, TBPL2, H2AC6, NDUFV3, RRM1, RAB5C, WASL, CACNA1F, FGF17, ADRA1D, SH2D1A, VEGFC, MID1, CNTFR

Column: peerj-13-20467-s007.xlsx-c2_cp_kegg_v2023_1_Hs_symbols-Unnamed_137
Genes (17): H2AC16, PIK3CB, CACNA1S, TNFSF13B, DAB2, TAB1, ITGAX, NKD2, POLR3D, NDUFB2, ADRA1B, OR4S2, FGF16, PIK3R2, COX6B2, ITGB8, RASGRP2

Column: peerj-13-20467-s007.xlsx-c2_cp_kegg_v2023_1_Hs_symbols-Unnamed_138
Genes (18): EP300, MAP2K1, PIM1, VEGFB, FGF10, VAV2, FOS, OR6B2, H2AC14, CHP1, PDGFC, ADRA1A, TCF7L1, ADCY4, COX4I2, CALML6, SMURF2, RRM2

Column: peerj-13-20467-s007.xlsx-c2_cp_kegg_v2023_1_Hs_symbols-Unnamed_139
Genes (16): RUVBL1, TAOK2, ITGB2, NT5C3A, HRAS, PXN, ADCY4, VEGFA, TNNC1, IFNL2, CUL2, GHR, H2BC1, IL1B, OR5D18, ITPR1

Column: peerj-13-20467-s007.xlsx-c2_cp_kegg_v2023_1_Hs_symbols-Unnamed_140
Genes (16): PLCD4, PDE8B, FSHB, SNCA, CCR3, H2AC15, VEGFC, PPARD, FGF20, GRB2, RPS6KA6, PAK5, PIK3CD, CHMP3, NDUFA10, OR5L1

Column: peerj-13-20467-s007.xlsx-c2_cp_kegg_v2023_1_Hs_symbols-Unnamed_141
Genes (15): CCR4, LIF, VEGFB, CCND1, PPP3R2, VPS37A, P2RX2, PFN4, LPAR3, PPP3CB, OR5D14, POLR3GL, MAPT, FGF11, NDUFAB1

Column: peerj-13-20467-s007.xlsx-c2_cp_kegg_v2023_1_Hs_symbols-Unnamed_142
Genes (15): GHRHR, PDGFA, CACNG8, NDUFB10, NDUFA9, FGF12, TP53, EGFR, GNA12, CXCR6, OR8U1, NT5E, GH1, ITPKA, CCR9

Column: peerj-13-20467-s007.xlsx-c2_cp_kegg_v2023_1_Hs_symbols-Unnamed_143
Genes (15): WNT10A, BCL2, OR6C6, NPR2, PDGFC, PPP5C, NDUFA7, ADORA2A, PTAFR, NDUFS8, NGFR, GH2, IL2RG, CCR5, PPP3CA

Column: peerj-13-20467-s007.xlsx-c2_cp_kegg_v2023_1_Hs_symbols-Unnamed_144
Genes (15): GHSR, VCL, VPS37B, NDUFC1, NPR1, ITPKB, FGF13, PPP2R5A, OR4B1, PRKCZ, PDGFB, IL22RA2, PPP3CC, NDUFA8, IFNW1

Column: peerj-13-20467-s007.xlsx-c2_cp_kegg_v2023_1_Hs_symbols-Unnamed_145
Genes (15): IL2RB, DNAH3, PDGFRA, PPP2R5E, CCR6, GNA13, WNT4, LIFR, EGFR, NDUFC2, OR4X2, CACNG6, PDE10A, MLNR, PDGFA

Column: peerj-13-20467-s007.xlsx-c2_cp_kegg_v2023_1_Hs_symbols-Unnamed_146
Genes (15): ARHGAP5, TSLP, ENTPD6, CBLB, PPP2R5D, PPP3R1, CHRM1, CCR7, ADORA2B, UQCR11, LHB, NDUFS1, ACVRL1, SMAD3, OR8D4

Column: peerj-13-20467-s007.xlsx-c2_cp_kegg_v2023_1_Hs_symbols-Unnamed_147
Genes (15): ITPR1, IL4, CCR8, CHRM2, FSHR, ETS1, CBL, CACNG7, PPP2R5C, OR4X1, ENTPD2, NDUFA6, BCAR1, PDGFB, NDUFV2

Column: peerj-13-20467-s007.xlsx-c2_cp_kegg_v2023_1_Hs_symbols-Unnamed_148
Genes (15): CCL4L2, PSD, NDUFB6, LHCGR, GNAL, PPP2R5B, GRB2, CYFIP1, SMAD4, ENTPD5, PAK1, ITPR2, NDUFV3, MAP2K4, IL4R

Column: peerj-13-20467-s007.xlsx-c2_cp_kegg_v2023_1_Hs_symbols-Unnamed_149
Genes (15): CHRM4, OR6C65, HTR4, GH1, NEDD4, VEGFD, SPRY3, NDUFS4, ATF2, MAPK3, SMAD2, FZD2, COX6B2, ACVR2B, ENTPD3

Column: peerj-13-20467-s007.xlsx-c2_cp_kegg_v2023_1_Hs_symbols-Unnamed_150
Genes (15): NUDT5, COX4I2, SPHK2, EGF, PDGFRB, GH2, CXCL16, CHRM3, CRK, NDUFB7, RUNX1, OR6C68, SFRP5, IL5, PDGFRA

Column: peerj-13-20467-s007.xlsx-c2_cp_kegg_v2023_1_Hs_symbols-Unnamed_151
Genes (15): ACVR2A, RAC1, NDUFV1, OR8B4, PARD6G, PIK3CG, HTR5A, ITGB8, ENTPD1, IKBKG, CRKL, ADORA3, GPX1, JMJD7-PLA2G4B, SFRP4

Column: peerj-13-20467-s007.xlsx-c2_cp_kegg_v2023_1_Hs_symbols-Unnamed_152
Genes (15): TBP, CCND2, SOS1, CHP1, ACVR1B, OR52E2, NDUFB8, SH3KBP1, SOCS7, GRIN3A, PFAS, MAP4K3, RDX, HRAS, HTR6

Column: peerj-13-20467-s007.xlsx-c2_cp_kegg_v2023_1_Hs_symbols-Unnamed_153
Genes (14): PXN, OR52J3, HRH1, WNT1, ACVR1, PLA2G6, MAPK1, ARFGAP2, IL5RA, NDUFS6, CDC42, HTR7, NT5C1B, AP2S1

Column: peerj-13-20467-s007.xlsx-c2_cp_kegg_v2023_1_Hs_symbols-Unnamed_154
Genes (14): RUNX1T1, HTR2A, AP2M1, VEGFD, GRIN3B, PIK3R1, IKBKG, APRT, ACTN2, CYFIP2, RAB5B, NDUFB9, OR5D16, PLA2G2E

Column: peerj-13-20467-s007.xlsx-c2_cp_kegg_v2023_1_Hs_symbols-Unnamed_155
Genes (14): CREB3L2, PRPS1L1, WNT7A, PAK5, PLA2G10, NDUFS5, MAS1, TNFRSF13B, HTR2C, HRAS, IL6, OR4K1, RAB4A, CCND3

Column: peerj-13-20467-s007.xlsx-c2_cp_kegg_v2023_1_Hs_symbols-Unnamed_156
Genes (14): HTR2B, IL25, F2, PIK3R2, PDGFA, EHD4, NDUFS8, ACTN3, PPAT, GSK3B, MAP4K4, NDUFS2, OR4D6, CBLB

Column: peerj-13-20467-s007.xlsx-c2_cp_kegg_v2023_1_Hs_symbols-Unnamed_157
Genes (13): F2R, P2RX6, NDUFB10, RPS6KA5, SOS2, WNT7B, OR5A1, FGF22, NME7, PPP3CB, TNFSF15, CCR1, RAB5A

Column: peerj-13-20467-s007.xlsx-c2_cp_kegg_v2023_1_Hs_symbols-Unnamed_158
Genes (13): GSK3A, OR5D13, GCGR, PAK3, NDUFB4, PDGFB, AP2S1, EPO, BRAF, CBL, NT5C, SLC8A2, NDUFC1

Column: peerj-13-20467-s007.xlsx-c2_cp_kegg_v2023_1_Hs_symbols-Unnamed_159
Genes (13): EHD2, IL9R, AVPR1A, NDUFS3, IKBKB, NDUFC2, WNT8A, PRKCB, XCL2, OR5A2, PDGFRA, CRHR2, ALLC

Column: peerj-13-20467-s007.xlsx-c2_cp_kegg_v2023_1_Hs_symbols-Unnamed_160
Genes (13): POLR1H, WNT8B, OR2A4, CXCL1, RAF1, ITK, IL2RA, AVPR1B, P2RY10, TMSB4X, NDUFV2, PLA2G4B, PPP3CA

Column: peerj-13-20467-s007.xlsx-c2_cp_kegg_v2023_1_Hs_symbols-Unnamed_161
Genes (12): NDUFS1, TNF, MAP3K11, CCL1, OR52K2, PRKCA, EHD3, GLRA2, BCAR1, APP, WNT2, HRH2

Column: peerj-13-20467-s007.xlsx-c2_cp_kegg_v2023_1_Hs_symbols-Unnamed_162
Genes (12): PAK1, NDUFS4, CTNNA2, CXCR5, OR4D11, SHC1, ADRA1D, CACNA2D2, OXTR, CXCL13, AP2M1, NDUFB5

Column: peerj-13-20467-s007.xlsx-c2_cp_kegg_v2023_1_Hs_symbols-Unnamed_163
Genes (12): CDK5, NDUFB6, ADRA1B, IFNA5, GNG12, CRK, GLRA1, IL1A, PAK2, OR52M1, FGF23, SNF8

Column: peerj-13-20467-s007.xlsx-c2_cp_kegg_v2023_1_Hs_symbols-Unnamed_164
Genes (12): SRC, FAS, EZR, IFNA4, ROCK2, OR2A5, MYL9, ADRA1A, GLP1R, NDUFV1, WNT3, PLA2G2F

Column: peerj-13-20467-s007.xlsx-c2_cp_kegg_v2023_1_Hs_symbols-Unnamed_165
Genes (12): IFNA2, RASSF5, CYC1, RHOA, VPS4B, NDUFB7, OR8K5, GRPR, RAP1A, CRKL, DAXX, GLP2R

Column: peerj-13-20467-s007.xlsx-c2_cp_kegg_v2023_1_Hs_symbols-Unnamed_166
Genes (12): PIK3R3, CRHR1, TNFRSF6B, STAM2, CDC42, NDUFS6, WNT5A, AKT3, CHP1, PRKCG, OR6B3, CD38

Column: peerj-13-20467-s007.xlsx-c2_cp_kegg_v2023_1_Hs_symbols-Unnamed_167
Genes (12): MYL11, GADD45G, RAP1B, ACTN2, CHMP2A, CALML6, WNT6, PPP3CB, IFNA1, OR51A7, GPR50, NDUFB8

Column: peerj-13-20467-s007.xlsx-c2_cp_kegg_v2023_1_Hs_symbols-Unnamed_168
Genes (11): ACTN3, PTAFR, ERBB2, NDUFS5, TIAM2, GIT1, CTNNB1, OR51T1, P2RX4, FGF20, CXCR2

Column: peerj-13-20467-s007.xlsx-c2_cp_kegg_v2023_1_Hs_symbols-Unnamed_169
Genes (11): CXCR1, SOS2, PPP3CA, RAC2, PF4, RELB, OR51A4, GRK6, P2RX5, CCNA1, NDUFB9

Column: peerj-13-20467-s007.xlsx-c2_cp_kegg_v2023_1_Hs_symbols-Unnamed_170
Genes (10): CACNA1H, IL9, MAPKAPK5, RAC3, OR51A2, PPARG, PAK3, FGF18, RABEP1, P2RX1

Column: peerj-13-20467-s007.xlsx-c2_cp_kegg_v2023_1_Hs_symbols-Unnamed_171
Genes (11): CXCL2, CACNA1G, KDR, MAPK12, NDUFS2, GLRB, RAF1, STK4, OR8A1, CCL28, VPS45

Column: peerj-13-20467-s007.xlsx-c2_cp_kegg_v2023_1_Hs_symbols-Unnamed_172
Genes (11): CACNA1I, MYLK2, RELA, STK36, TP53, CXCL3, OR51L1, PAK2, RAB11FIP3, P2RX3, IL7R

Column: peerj-13-20467-s007.xlsx-c2_cp_kegg_v2023_1_Hs_symbols-Unnamed_173
Genes (11): CLTA, MYL9, CYSLTR2, PPP1CA, OR5AS1, NPY4R, NDUFB4, GNA12, FZD10, PF4V1, CXCL8

Column: peerj-13-20467-s007.xlsx-c2_cp_kegg_v2023_1_Hs_symbols-Unnamed_174
Genes (11): GRK6, CCKAR, FZD5, MAPK3, CLTB, OR1B1, NDUFS3, RHOA, LHCGR, IL12RB1, HSPA8

Column: peerj-13-20467-s007.xlsx-c2_cp_kegg_v2023_1_Hs_symbols-Unnamed_175
Genes (10): ARHGAP35, IL12B, HSPB1, PIK3CA, BRS3, PTEN, TBXA2R, NDUFB5, CLTC, OR1J1

Column: peerj-13-20467-s007.xlsx-c2_cp_kegg_v2023_1_Hs_symbols-Unnamed_176
Genes (11): PIK3R3, OR10G7, F2RL1, CHMP4C, MYLK3, PIK3CB, IL13, INS, CYC1, PTPRR, RAC1

Column: peerj-13-20467-s007.xlsx-c2_cp_kegg_v2023_1_Hs_symbols-Unnamed_177
Genes (11): HRH1, OR10G4, MYL11, SOS1, TAAR1, TCF7L1, IL12RB2, CLTA, CXCL9, LAMTOR3, GRK4

Column: peerj-13-20467-s007.xlsx-c2_cp_kegg_v2023_1_Hs_symbols-Unnamed_178
Genes (11): IL11RA, CHP1, CLTB, OR5M1, RALGDS, MAPK1, PIK3CD, CCKBR, RAC2, PARD3, GADD45A

Column: peerj-13-20467-s007.xlsx-c2_cp_kegg_v2023_1_Hs_symbols-Unnamed_179
Genes (11): MAPK8, CLTC, MCHR2, WASL, NGF, CALML6, IL12A, GRK5, NCF1, PTCH1, OR5M10

Column: peerj-13-20467-s007.xlsx-c2_cp_kegg_v2023_1_Hs_symbols-Unnamed_180
Genes (10): ASAP1, F2RL2, OR6M1, ELMO1, CHRM5, KDR, MITF, EGFR, DDIT3, HDAC1

Column: peerj-13-20467-s007.xlsx-c2_cp_kegg_v2023_1_Hs_symbols-Unnamed_181
Genes (10): RAC3, HDAC2, SHC2, NTSR1, NTRK1, MAP3K14, GSK3B, OR6X1, CTNNA3, TNFRSF1B

Column: peerj-13-20467-s007.xlsx-c2_cp_kegg_v2023_1_Hs_symbols-Unnamed_182
Genes (10): TNR, FOS, EPN1, IFNA17, MYLK2, OR8G5, TBPL1, NMBR, TAOK1, PPBP

Column: peerj-13-20467-s007.xlsx-c2_cp_kegg_v2023_1_Hs_symbols-Unnamed_183
Genes (9): EGF, HTT, TAAR9, GRK4, PDGFA, TNFRSF1A, LAMA1, SSH3, OR12D3

Column: peerj-13-20467-s007.xlsx-c2_cp_kegg_v2023_1_Hs_symbols-Unnamed_184
Genes (8): PPP1CA, LAMA3, IFNA21, OR5M9, LPAR6, FGF22, PARD3, PIAS3

Column: peerj-13-20467-s007.xlsx-c2_cp_kegg_v2023_1_Hs_symbols-Unnamed_185
Genes (8): PDGFB, MAPK3, OR5B17, NKX3-1, TNXB, GRK5, TNFRSF18, P2RY4

Column: peerj-13-20467-s007.xlsx-c2_cp_kegg_v2023_1_Hs_symbols-Unnamed_186
Genes (8): PIK3CG, OR1L8, IFNA6, NLK, ARHGAP35, ITGA3, LAMA2, P2RY6

Column: peerj-13-20467-s007.xlsx-c2_cp_kegg_v2023_1_Hs_symbols-Unnamed_187
Genes (8): ITGA6, CCR3, APC2, OR10Q1, INSRR, S1PR1, PDGFRA, PIK3R1

Column: peerj-13-20467-s007.xlsx-c2_cp_kegg_v2023_1_Hs_symbols-Unnamed_188
Genes (8): VAV3, OR1N2, ITGA2, PRKACA, TNFRSF12A, ARPC2, ITGA2B, P2RY11

Column: peerj-13-20467-s007.xlsx-c2_cp_kegg_v2023_1_Hs_symbols-Unnamed_189
Genes (8): IFNA7, FGF19, OR1N1, SRC, CREBBP, LPAR1, PRKACB, LYN

Column: peerj-13-20467-s007.xlsx-c2_cp_kegg_v2023_1_Hs_symbols-Unnamed_190
Genes (8): ITGA1, S1PR3, COL4A6, OR8J1, PAK1, PIK3R2, RAC1, CCR4

Column: peerj-13-20467-s007.xlsx-c2_cp_kegg_v2023_1_Hs_symbols-Unnamed_191
Genes (7): RXFP2, PIK3CA, IFNA8, OR51V1, SOS1, PDGFRB, PRKACG

Column: peerj-13-20467-s007.xlsx-c2_cp_kegg_v2023_1_Hs_symbols-Unnamed_192
Genes (7): MMP2, MAPK1, CRK, CCR5, OR1S2, EDNRA, PIK3CB

Column: peerj-13-20467-s007.xlsx-c2_cp_kegg_v2023_1_Hs_symbols-Unnamed_193
Genes (7): HTR1D, GSN, IFNA10, PIK3CD, OR1S1, CDC25B, BRCA2

Column: peerj-13-20467-s007.xlsx-c2_cp_kegg_v2023_1_Hs_symbols-Unnamed_194
Genes (7): CRKL, OR9Q1, SHC2, COL4A1, EGFR, CCR6, P2RY1

Column: peerj-13-20467-s007.xlsx-c2_cp_kegg_v2023_1_Hs_symbols-Unnamed_195
Genes (7): MMP1, EGF, IFNA13, COL6A6, OR8U3, MAP3K13, HTR1B

Column: peerj-13-20467-s007.xlsx-c2_cp_kegg_v2023_1_Hs_symbols-Unnamed_196
Genes (7): PLA2G2D, MYLK3, SSH1, CCR7, OR9Q2, P2RX7, BRAF
